Paper: PMC9194850
Gene lists read by software from the paper's tables and supplementary files (Rummagene). Names were converted to human gene symbols, whatever the organism studied; row order is not kept.

Column: main.nxml--Gene_name
Caption: that USP7 was significantly up-regulated in the radiation-resistant group than in the sensitive group (**Table 1**)  Differences in gene expression of patients with laryngeal squamous carcinoma that are sensitive to and resistant to radiationTMEM107MYH2SMAP2BTG2JAK3USP7
Genes (6): BTG2, JAK3, MYH2, SMAP2, TMEM107, USP7
